Gene lists read by software from the paper's tables and supplementary files (Rummagene). Names were converted to human gene symbols, whatever the organism studied; row order is not kept.

Genes (161): SGK3, ARID1B, IFFO2, SYTL2, CD68, PDLIM5, CLEC16A, PDE1A, JPH1, KCNH2, SEMA3F, BMAL1, NEDD4L, DPYSL2, TRIO, C1orf21, MRPL13, NCOR2, FADS2, GLS2, FOXP1, ATXN7L1, ARMH3, URB1, SYT1, SLC25A42, DOCK9, ANKRD28, PFDN1, LTBP2, ITGAE, SCUBE2, ANKRD11, KDM2B, SUSD1, HPCAL1, OGDH, ADORA1, PCDH7, VARS1, DIP2B, ARHGEF3, DLG2, ZNF516, SORL1, DPH1, NIBAN1, SLC43A1, TAF3, TTC39C, LMO7, SNX29, NEDD4, UBR5, GSPT1, NOS1AP, HECW2, BBX, PGS1, LRP11, TJP1, TNIP1, CHST11, GTF2F2, GNAO1, APP, RASAL1, SBF2, ATP8A1, GPSM1, PODXL, TNFRSF19, IGSF9B, BABAM2, MAPK10, IFNGR2, BRD8, NCKAP5, EXOG, THRAP3, PRDM15, OSBP2, NOVA2, COMMD3, ITPK1, KLHL8, CYTH1, AGAP1, SETBP1, PITPNC1, LHFPL2, UNKL, PRKCE, RPTOR, MSI2, MAN1C1, PI4K2A, NF1, DPY19L1, TNXB, SNED1, MAP2, TBC1D9, ZFHX3, PLEKHA5, PBX1, DST, MTA3, SRRM3, SPRED2, RAI1, SLC44A1, ECE1, DIP2C, BORCS5, P4HA2, RPS6KA2, PIP5K1C, ATP6V0A1, MATN2, WDR33, RARA, LRRFIP1, PIGT, ARID5B, WWTR1, RBMS1, MGAT3, SUSD4, HERC3, GRIK2, PLEKHG4, CAMSAP1, DAAM1, SYNGR1, KCTD1, SIK1, YWHAG, VEZF1, DAXX, SMURF1, HELZ, ADCY2, SLC22A5, SYNE1, FBXW7, SH3RF1, ATXN1, SLC36A1, CADM3, PPARGC1B, PLPP1, NPC1, UST, VWA3B, GALNT2, DLG4, MINK1, MDH2, CDH18, ARHGAP10
Column: 12974_2023_2987_MOESM8_ESM.xlsx-Sheet1-Unnamed_7

Genes (669): ZCCHC24, RNF123, SLC12A7, PLXDC2, FAM178B, GASK1A, FLT1, SHISAL1, SPTBN1, ARF1, DISC1, MYLK, ACOX3, TRMT2A, TBC1D14, FERMT3, PDLIM5, ITGB5, SLC2A10, SLC35F2, CDIN1, PIK3R6, PRDM15, RGS3, PXDN, FOXN1, CBFA2T3, KLC3, SLCO3A1, GALNT9, ABCB9, IGSF9B, ABCC1, RAC2, PDLIM2, RALA, TBC1D8, NHSL3, RUNX2, NTHL1, LMO7, ALDH3B1, E2F2, NCOR2, SFTPC, PRKCH, GJA4, SLC12A6, PLXND1, NDUFA12, SLC16A5, LRIG1, EPHA6, PHF11, PCGF3, ASB4, SLC43A1, FLOT1, DRC12, ZNF516, PPP1R13B, SLC9A1, TNFRSF13B, INPP5A, CMTM6, BCAR3, PLEKHG4, CMIP, WDFY4, FOXP1, ARHGEF3, CAP2, ARHGEF16, NOS1AP, BRSK2, SH3BP5, QSOX2, PLPP3, TLE1, GTF2IRD1, DIP2B, AHDC1, IQCN, TRIM62, PACS2, GCOM1, ITPK1, CDYL, MUC20, IL17RE, RIN2, TNFAIP8, FBXL18, TOM1L2, CDH18, PSD3, SPIRE2, LRP11, SSH3, PLCD3, KDM2B, CD82, ASPG, RAMP1, ARHGAP10, ELL, D2HGDH, MINK1, CSGALNACT1, SYN3, SNED1, TNIP1, TMPRSS6, ARID3A, FNBP1, LMNA, GMDS, IGFBP4, YPEL2, KIFC3, NOL9, PTGER1, TEX15, KCTD1, KCNK3, NHSL1, SSBP2, TNFRSF1B, RFX4, RAI1, ABLIM2, ST3GAL3, SORCS3, DYNLT4, NFAT5, CLEC16A, FIBCD1, ATXN1, FADS2, NECTIN2, MYO16, SCNN1D, PEBP4, SMAD6, ARRB1, DRC8, ITPKB, SPG7, CUX1, APBB2, ANXA2, TNS3, CAPN2, RBMS1, TBC1D22A, NSMCE1, PDZK1IP1, REEP6, DPH1, NLRP1, SLC2A1, CLCN1, TECR, GALNT2, KLC1, FNDC11, ITGAE, TCF7L2, LLGL1, UXS1, EPN1, UST, SLC11A1, SETBP1, SIK3, FXYD3, HIP1, NPC1, RAB30, LAMA5, DPYSL2, CHRDL2, PBX1, TMPRSS4, VAC14, CD81, SLC44A4, MRTFB, PITPNC1, DLG2, ENPP1, WWTR1, DNMBP, SORCS2, MAPK10, MYOF, ICAM2, MLXIPL, IL6R, GNG7, JAG1, IL1RN, TIMP2, RPTOR, PLPP1, IFFO2, CCDC57, DMKN, ARID1B, RAD54B, MICAL3, USP6NL, TUBA1C, SBF2, MFSD6, EXOSC7, HCN2, CD9, PPARD, P2RX3, YAP1, KDM4B, APP, MATN2, MTA1, SCNN1A, SCARB1, APOA1, TRIO, FAM234B, ARHGEF12, ARHGEF10L, TMEM63C, CLDN14, PSAPL1, RXRA, SKI, MYO5C, TNXB, TK2, SEPTIN9, TBC1D10A, PTGIS, SEC14L1, ALDH3A1, RAPGEFL1, DGKZ, BTBD2, NFIC, SLC1A5, DDA1, XPNPEP1, TANC1, BIK, PODXL, RGS12, LRRC20, C1orf226, CCNJL, RILP, MCPH1, SSBP3, PADI4, SERPINF2, SPRED2, HK1, EPHA2, TBC1D16, UTRN, MCM2, NID1, KCNH2, GPD1, NEDD4, TCEA2, PSORS1C1, TRIOBP, SDC4, SLC9A2, CSRP1, HPCAL1, SYT1, BMERB1, TAFA5, IMPDH1, SLC7A5, MPST, SYNGR1, VWF, CHST11, CHRD, R3HDM2, MFHAS1, PLD4, ZNF609, MED15, NEDD4L, ETNK2, BAIAP2L1, CDKN1A, SRRM3, SLIT1, ASCL2, RRBP1, PACSIN2, VARS1, SYTL2, TET3, SORL1, SGK3, CADM3, RANGAP1, SLC16A1, ZBTB7C, WWOX, MGAT3, FBLIM1, GPC5, ZNRF2, NFATC1, MAEA, HIVEP2, TINAGL1, TMEM40, NADK, MEGF6, KCND3, PKP1, ANO1, GLI3, NAT14, SH3BP2, SLC28A1, RFX8, SNX29, ARAP1, CYTH4, TST, SREBF1, PGS1, FARP1, UCN2, MAST2, LOXL2, AGAP1, CAPS, SPMIP6, FHAD1, HIP1R, HIVEP3, PMEPA1, IRS2, TARS3, PPP1R16B, TRIM10, TRPM3, KRT80, CHD9, LPP, LIPG, FABP5, PKP3, CCNY, ANKRD11, MST1R, SCOC, TRIM29, GMPPA, SOST, ADCY2, RPH3AL, PNKD, RAB37, SLC25A42, SSC5D, LPIN1, LIMK2, DENND2B, LMTK3, DNAJC12, PARD3B, CYTH1, CHDH, C1orf21, VAV2, RALB, KLF12, PDE1A, HGFAC, STEAP4, NOSIP, ATOH8, GALNT6, ACOT7, IL4R, ADCY3, NCKAP5L, PEPD, SAP30BP, ADAMTS17, BABAM2, INF2, ESF1, SLC7A8, MYLK3, EPS15L1, SENP6, STK39, SLC26A4, ABCC8, ZMIZ1, EMSY, KSR1, HMGXB3, RASSF7, ADIPOR2, DOCK9, FNDC3B, RHOF, HM13, ZNF395, PDGFA, TUBB3, HIPK2, NHERF2, MATK, DST, CTBP2, PDLIM7, CCRL2, PTTG1IP, PRKCE, TRAF3, NRP2, P2RY2, THRB, CYFIP1, ATP6V0A1, SMURF1, LEFTY1, PTER, HECW2, IL32, MACROD1, WDR25, SEMA3F, CGNL1, PAPSS2, ZBTB7B, DNAJB6, ITGA5, UCMA, NCKAP5, NOTCH1, AHNAK2, MGRN1, SYNE1, RXFP4, PKIB, ALOX12B, S1PR4, DIP2C, CDC42EP4, F7, PRKCD, RARA, ARID5B, GPSM1, PTPN14, FAM53B, SQOR, C1QTNF6, MED24, RPS6KA2, BMP1, PREX1, ZFHX3, NBEA, EDN2, TMC7, SPSB1, GTF2I, TNFRSF19, SLC12A4, DOK7, MCF2L, FBXW7, UNKL, SOX2, MVP, RASSF3, TMEM184B, CELSR1, TCF7, FOXJ3, BAHD1, MICALL1, DNAJC17, CABCOCO1, FMNL1, MAPK8IP3, BTBD19, MAST4, ANGPT2, FAM120B, RASAL1, MPG, TBC1D10C, ARHGAP17, DPP4, PRSS21, ARSG, APOBEC3C, DCDC2, TTC39A, WWC2, LMTK1, CATSPER4, BRME1, P4HA2, CSF1R, MICALL2, PTGES, ULK1, MAB21L4, SIK1, GREB1, NEBL, FA2H, AQP1, BOK, EEFSEC, CREB5, TULP4, SH3PXD2A, LOC728392, KCTD15, COXFA4L3, PDZK1, LTBP2, CNKSR3, CASZ1, EMX1, ADHFE1, SUSD4, TACC2, NTN1, ATP6V1C2, SYTL1, LRRFIP1, SPATS2L, UBXN11, RALGAPA2, GRK5, MYO18A, PIP5K1C, PARD3, NIBAN1, ABCB4, CNR2, GRID1, NFATC2, ERG, MSI2, RGS10, LYPD6B, KLF13, SERPINA1, LMX1B, INTS9, ECE1, BCL7C, POLRMT, PKP4, SLC7A2, IRAK2, ANKRD28, PLXNA1, BBX, EIF4E3, STARD13, DLG5, C6orf132, LHFPL2, FOXN3, DLGAP4, RNF216, GNAO1, RASA3, PTAFR, GRHL2, RHOBTB2, SACK1A, GCK, RNF145, BSG, SLC4A11, SLC17A8, TTC7A, CD59, GREB1L, LFNG, FAM167A, KRT8, BIN2, EVL, CDC14A, COBL, MAN1C1, RALGDS, NOVA2, TBCD, DLG4, MVK, ZNF652, KRT16, CREBBP, PRR5, ATXN7L1, EGFR, AGFG1, GTSF1L, SPOCK1, THPO, MACF1, INPP4B, AKAP1, C15orf62, PFDN1, IGF1R, TBC1D1, KIAA1217, PWWP2B, KLK6, CD58, TJP1, EXT1, TSPAN14, RHOU, LPCAT1, CACNG6, NEUROG3, LY6D, STRA6, ADAP1, BAG3, MDGA1, ACOX2, CAV3, PLXNB2, EIF2AK4, DAZAP1, ARNT2, RBM19, CDH5, RNF207, LYN, CRYBG2, PITPNM2, MBD3, IRAG1, COL18A1, SMYD3, ITGB3, GDPD5, ABCC3, HERC3, MTA3, ANKRD44
Column: 12974_2023_2987_MOESM8_ESM.xlsx-Sheet1-Unnamed_13

Genes (245): CHRNA5, LTF, CYP11A1, SLC45A2, TUBB2B, RBPJL, LIMS2, ETV4, CIP2A, MATN3, VAT1, UACA, CTLA4, CFH, H2BC13, TRIM6-TRIM34, GGTA1, KXD1, C22orf31, MAL, BUB1, TAFA3, PAAF1, ODR4, C12orf71, SOCS1, CIMAP1B, ANGPT1, DBT, SLC5A3, UBAP2, POGK, ATF7IP2, NEK1, C10orf67, ERVH48-1, GPR39, SOD3, HRC, IL2RG, TET1, ALDH1A1, ARG2, HSDL2, LRTOMT, PALM3, BHLHE40, CCDC15, TEKT4, ROPN1, CLDN7, MPV17L2, ADAMTS2, FUT5, OR2K2, ZNF592, NEK3, PRAP1, CRNN, KEL, CMTM5, TTLL6, PKD1L2, PFKP, BGLAP, CLDN22, HSD17B8, CCL19, LDLRAD2, TAGLN, MRPS6, RAB29, TEKT2, ITPRIPL1, ZCCHC17, CCDC69, CP, FOXD4L1, HOOK2, FIZ1, PLLP, CCDC191, ANKRD53, RGS9BP, MSRB1, QDPR, ALOX15B, C6orf132, SCGB1D2, NANOG, CCDC122, SPACA5, HMGCL, CATSPER4, GRB7, HMGN2, JADE2, NMUR2, CA12, DDX39B, HEXIM1, TPO, TINAG, TMCC2, NYNRIN, S100B, SLC2A4RG, SEMA3F, MARCKSL1, RNF31, H2BC21, IGFBP1, DOK3, ACOX1, NPEPL1, RGS20, MAPKBP1, COL5A2, INTU, MEIS3, HBA2, CEP19, PRELP, AHSP, A2ML1, HBB, PIGF, GIPR, SH2D1B, KHDC3L, HMGB2, FNDC11, NKIRAS2, TRAPPC6A, COL11A1, ZNF853, RND2, FANCC, CHODL, MKRN2OS, ZNF442, ZMAT1, HSD17B13, SEPTIN4, USP31, ANKRD30B, KLHL17, SLC6A12, MAP1LC3B2, TFDP2, MDK, IRAK2, RBP1, KIF5A, CLIP2, YIF1A, SLC6A9, SPTA1, DNAH11, CNTF, TZMP1, PTN, CPT2, FAM228B, SCG3, BRD9, COL17A1, CREB3L4, ADM5, LARP1B, PPDPF, ZNF334, ALDOB, PYY, GAREM2, CNTNAP3B, FTL, FCGR1A, NOL3, SAMD4A, NENF, SLC38A2, CYP1A1, RIDA, PIK3CD, HBA1, SYTL1, CCL25, EMD, S100A4, MRGPRF, TTYH1, APOM, DYNLL2, NALF2, MYOZ1, AQP6, DRICH1, TIMELESS, S100A13, NUP62CL, PKP1, HESX1, ZBBX, RPL29, CD69, TRIB1, ANKRD62, UNC13D, WDR76, NTSR2, H2AC18, CFB, RHCE, H3C15, NTM, H1-5, TLCD1, FOLH1, ADCY4, NRIP2, SHE, GLI1, DRD4, RPRM, FRAT2, CHN2, SLC4A11, MED29, ADAMTSL4, CIB1, APLN, C16orf89, APOBEC3B, AGRP, CHRDL2, LGALS4, SLCO2A1, SERPINA5, ZNF114, H3C14, ASIP, CKMT2, IFIT1B, HSPB2
Column: 12974_2023_2987_MOESM2_ESM.xls-DEGByROSMAPBulk-Unnamed_10
Caption: female samples = 4643 genes; male samples = 446 genes (Fig. 1K, Additional file **2**)  Additional file 2: Table S2. DEGs from the ROSMAP study identified using the limma method

Genes (73): HSPA1A, RAD51B, SLC26A3, RGS1, LINGO1, NFE2L2, RPL13A, STK3, IFNGR1, BACH1, RPS2, CPVL, RPL28, SYNDIG1, EXOC4, HDAC9, RPLP1, NUMB, SYTL3, SSH2, RPS19, RNF144B, BHLHE41, GOLGA4, MAP3K8, RASGEF1B, RNF149, SLC11A1, QKI, USP53, ATP11A, HIF1A, TBC1D22A, CHST11, LAPTM5, PELI1, MCF2L2, MTHFD1L, LDLRAD4, VSIG4, SLC2A3, CACNA1A, APOE, SOCS6, MBNL1, TTC7A, GLDN, KCNIP1, SRGN, NAMPT, FTH1, PRKCA, SPP1, BABAM2, RPL13, PADI2, HSPA1B, CST3, SLC2A5, ATP8B4, FRMD4A, CSF2RA, SAT1, TNFRSF1B, ADGRG1, ACSL1, P2RY12, ARMC9, PDE4B, SCAPER, SHTN1, CD81, SH3KBP1
Column: 12974_2023_2987_MOESM3_ESM.xlsx-DEG_LOAD-ND-Table_S3_DEG_lists_and_numbers_found_between_LOAD_and_ND_1_before_and_after_2_FDAMic_or_2_random_nuclei_removal
Caption: this cluster were selected from the entire discovery cohort. The positive relationship between relative C1**3**  Additional file 3: Table S3. DEG lists and numbers found between LOAD and ND (1) before and after (2) FDAMic or (2) random nuclei removal

Genes (55): RAD51B, CD81, SLC2A3, PRKCA, SRGN, QKI, USP53, HS3ST4, STK3, LHFPL2, IFNGR1, HSPA1A, SFMBT2, MSR1, OXR1, SLC2A5, CHST11, NAMPT, NUMB, SAT1, RNF144B, SLC11A1, PTPRG, MBNL1, ACSL1, FTH1, HDAC9, CACNA1A, HIF1A, ATP11A, CSF2RA, SOCS6, BACH1, RGS1, SSH2, LINGO1, HSPA1B, SLC1A3, TNFRSF1B, GLDN, MAP3K8, CPVL, RTTN, MCF2L2, RNF149, SLC26A3, SHTN1, PDE4B, P2RY12, MTHFD1L, B2M, IL6ST, RASGEF1B, TTC7A, NCOA2
Column: 12974_2023_2987_MOESM3_ESM.xlsx-DEG_LOAD-ND-Unnamed_6

Genes (28): IFI44L, SRGN, RPL28, VSIG4, RPLP1, LINGO1, RNF149, HDAC9, DOCK4, FTH1, MBNL1, SAT1, TMSB4X, CD81, PRKCA, CACNA1A, CHN2, BHLHE41, HS3ST4, SPP1, RAD51B, C1QC, XAF1, RASGEF1B, SNCA, QKI, RPS19, APOE
Column: 12974_2023_2987_MOESM3_ESM.xlsx-DEG_LOAD-ND-Unnamed_11

Genes (370): EXT1, RPS18, B2M, GRN, MAP3K1, CYBA, ARRB2, TTBK2, FRMD4A, SRGAP2, NSF, MANBA, CST3, ELL2, RPL18, USP39, ABCC4, HLA-DPA1, SNCA, HSPB1, MAP3K5, CMTM3, MON2, SRGAP1, CFL1, NAALADL2, MED13L, CCND3, HAVCR2, TREM2, KIF16B, FMN1, KHDRBS3, SLC1A5, LINGO1, ZNF846, COX4I1, CSGALNACT1, RPS8, BST2, RB1, SRGAP2B, ST3GAL1, KCNIP4, LRMDA, CELF2, FCGR3A, MAML2, QKI, NPTN, HNRNPK, HLA-C, SYNDIG1, MYL6, HLA-A, CHD6, UBA52, ARHGDIB, RPL18A, ARMC9, GNG7, SLC38A2, FOXN3, GON4L, RBM26, ETS2, VPS53, NINJ1, FAM168A, ALOX5, LCP1, ADAM28, SRGAP2C, RPS2, IRAG2, CD74, HLA-DPB1, SLC47A1, LYL1, BMPR1A, TMEM119, PMS1, TPI1, LAMTOR4, HSP90AB1, TMBIM6, HLA-DRB5, TXNIP, APOO, HSPA1B, C1QC, MARCKS, YWHAB, HLA-DRA, IGSF21, MBTD1, VPS13D, CTSH, BIN1, ATXN1, CCR1, RPSA, PTMA, FCHSD2, CD14, FGD2, ARHGAP24, DLG2, DIP2B, TSPO, PPP2R5C, AOAH, DNM2, MLXIP, TENM4, ST6GAL1, FMNL3, ARPC1B, KCNQ3, CAMK1D, WWOX, RIN2, PSAP, RPL38, CNPY3, AMBRA1, ZFAND3, CORO1A, WDR37, RGS19, RPL28, RPL36, RNF213, RPL13A, ITPR2, ARB2A, HAMP, ARHGAP26, BNIP3L, RPS17, RPS16, RPL15, GYPC, PLD1, CDK6, ANKRD17, RPS15A, CUL3, EIF4G3, MCF2L, RASGEF1C, RPL3, LYVE1, RPS27A, PIK3AP1, APBA1, PCNX2, OOEP, GARNL3, TLN2, SCAF8, SYTL3, PPP6R2, RPL4, SCAMP2, KANSL1, TMEM123, BLNK, RPS9, RPL37A, SYT17, APOC1, ADAP2, RPS15, CHST11, FSCN1, ALOX5AP, BOD1L1, IMMP2L, FTL, UVRAG, RPS28, RPL10, CALR, MKNK1, CD68, LAPTM4A, PFN1, RPS11, NUBPL, SFMBT2, C1QA, RPL13, LAPTM5, ELMO1, TMSB10, B3GNT5, RPS12, PAK1, EPB41, RPLP1, GOLM2, HCK, AHCYL2, ZBTB20, CACNA1D, C1QB, ITGA9, GOLGA4, RPS14, NCKAP5, KCTD12, LARP4B, RBM47, FAM177B, PGGT1B, TTC7A, HLA-E, RPL10A, ANKRD44, SLC25A6, NAV2, CSF1R, APOE, LPIN2, RPL8, RPS25, HLA-B, SPP1, RPS7, GRK3, PRPF40A, SSH2, GAB2, SH2B3, SEC61A1, RACK1, RCSD1, CEBPB, UBR2, PCBP1, ACTB, CD63, HSPA5, PDE3B, BCAS3, HCLS1, RPL7A, PIP4K2A, GPX1, RPS29, AGO4, RPL27, RAB10, TXNRD1, R3HDM2, TCF25, USP4, RPL41, STK10, RAP1GAP2, TYROBP, MEF2C, TCF12, SERF2, SNX29, ABHD12, SELPLG, TAPBP, RBM25, USP15, ARL15, SDK1, RABGAP1L, RERE, RPLP2, POGZ, RAD51B, CYFIP1, CD81, CTSB, ACTG1, RPL27A, FBXO42, RPL21, UBE2R2, FAR1, CSF2RA, SH3BGRL3, ADGRG1, PRMT2, CDK2AP2, XPO5, WDFY3, RPS19, MYO1F, FOXP2, RAPGEF1, DHFR, TAOK3, RASGEF1B, HCST, TUBA1B, MAPKAP1, PTPRJ, RPL35, FXYD5, PRKN, RPL19, DOCK4, RHOG, SAT1, RPS5, MTSS1, CARD11, CEBPA, ASH1L, ABR, ARMH3, RPS20, MFSD11, LDLRAD4, CAP1, ZNF710, NKTR, CHKA, CSF3R, P3H2, STAB1, CHCHD10, VSIG4, RPS3, INPP5D, TBC1D22A, CD2AP, TMSB4X, ZNRF2, PIK3R5, CELF1, FAU, EEF1D, ATP5MC2, PLXNC1, RPL37, RPLP0, DOCK8, ATP8B4, PTPRE, ZNF609, PRKAG2, MAF, BABAM2, HS3ST4, NCOA3, RPS23, OGA, ARID3A, FCGRT, GAK, WNT2B, AKAP13, LSM4, SLC26A3, RPS27, ARHGAP12, ST6GALNAC3, ARHGEF1, TRIO, GPSM3, ZNF90
Column: 12974_2023_2987_MOESM4_ESM.xls-C7DEG-Table_S3_373_DEGs_identified_in_FDAMic_versus_rest_of_microglia_in_the_Mathys_et_al_dataset
Caption: were found, 183 of which were significantly upregulated in FDAMic (Fig. 3A, Additional file **4**)  Additional file 4: Table S4. A total of 373 DEGs were identified in FDAMic versus the rest of the microglia in the Mathys et al. dataset

Paper: PMC10765928 (part 2 of 2)
